Paper: PMC4016160
Gene lists read by software from the paper's tables and supplementary files (Rummagene). Names were converted to human gene symbols, whatever the organism studied; row order is not kept.

Column: v1.xml-Table_1-BAC_PAC_Probes
Genes (7): NSD2, IGH, CCND3, FGFR3, MAFB, MAF, CCND1
